Source: Rummagene, which extracts columns of genes from supplementary tables. Genes are given as human symbols even where the study used another organism, and not in the table's order.

Genes (782): MYO5A, DNM1L, OPA1, PRKAR2B, NMT1, H4C13, ACOT7, ARPC3, BCAN, PHYHIPL, RPS9, NONO, PLEC, ABI1, OSBP, LMNA, ADD1, INA, ACTR1A, RPL10, CS, PPP5C, GPD2, NPTX1, SOD2, SLC4A4, CORO1A, ATL1, ERC1, ADD2, TLN2, PPIB, DNM3, P4HB, RAP1GAP, COX6A1, NAPG, CELF2, SLC8A2, ABAT, STXBP5, GMPR, RPS26, ACTG1, FKBP2, GLO1, DPYSL2, GLS, PFKM, ARHGDIA, BCR, EIF1B, PGM2L1, PF4V1, AP2B1, ANK2, CHCHD3, TUBB4B, PACSIN1, TNR, ACAT2, DNAJA2, UQCRB, YWHAG, PSMC5, HEBP1, SLC12A5, CAMK2G, AP2A1, LTA4H, HEPACAM, TPPP, PSMA5, RPL7A, PPP2R2A, ATP6V0D1, TKT, DPYSL5, TUBB, BAIAP2, DNAJA1, SUCLG1, PSMA2, GNAI1, PDE2A, PKM, NSFL1C, PHB2, ADH5, PFKL, FKBP1A, STUM, LGI1, EEF1A1, NDUFA13, PDIA3, USP5, ATP6V1B2, RHOG, HSP90B1, PSMC3, NDUFS3, SNAP25, DLAT, CDH13, RPL14, ECHS1, CKB, EFHD2, GNG13, SIRT2, CYFIP1, MYL12A, CANX, ARL3, COX5A, FKBP8, IQSEC1, LIN7A, RPLP2, VPS35, PAK1, MYH10, SFPQ, RPS3A, ACSL6, PSMB1, FSCN1, HNRNPM, RPS28, SYNGR1, STX1B, C11orf68, MAL2, PCP4, DCTN2, H2BC5, DYNLL2, TPPP3, ALDH1A1, CALM2, NDUFS8, PLXNA4, PSMA3, SNAP91, TCP1, PLS3, PSMD4, CASKIN1, LOC102724023, PPA1, NFASC, AAGAB, AKR1B1, ROCK2, HNRNPA2B1, STXBP1, UBE2O, FH, RPS6, NDRG2, VAT1, PSMA8, PRKCG, CFL1, PCBP2, CADM2, RPL21, ATP6V1H, VAPB, ATP5F1A, AARS1, PLCB1, TUBA1A, GRIA3, RPS16, FABP5, CAPZA2, DLG1, TUBB4A, THEM4, TUBB2B, YWHAH, PFKP, SLC2A14, SUCLG2, PFDN6, TALDO1, PGM1, PRDX6, MAG, LSAMP, HBA1, C1QBP, IDH3A, GABRA1, GAPDH, DLST, ATP6V1E1, ARHGEF2, ATP5F1C, CSRP1, HDGF, BIN1, EHD1, EIF4H, PSMC2, STRAP, SYN2, DYNC1LI1, ICAM5, CBX3, PIP4K2B, PACS1, UQCRC1, LANCL2, ATP6V1A, DDAH1, ARF5, NUTF2, WDR7, ITM2C, MRAS, VAMP2, CYRIB, ATP5F1B, HNRNPC, HSPA9, STIP1, UQCRC2, SLC3A2, NDUFA6, NAPB, PPID, MAPRE3, VIM, PEBP1, IDH1, RAB14, NDUFA7, PCMT1, PAFAH1B2, UGP2, ALDH2, IMMT, SRSF7, PSMC1, UFC1, RTCB, AKR1A1, VCP, TUFM, SLC25A12, MTAP, RTN3, PHYHIP, CCT8, RPL15, DPY30, CADM4, CCT5, RAB3A, OXR1, BSN, CAPZB, RPS7, TPT1, ACLY, DNAJC6, SH3GLB2, CCT7, SYT1, CLASP2, IDH2, NEFL, SH3GL2, PPP1R9A, CPLX1, SET, CALB1, RPL11, NEFM, CADPS, TMX4, OXCT2, SGIP1, SLC1A2, HSPA12A, PDHA1, KPNB1, SKP1, PSMD1, CRMP1, CNRIP1, GRIA1, H1-3, DLD, EIF4B, SNCA, ACTN4, CADM3, ATP2B2, ATP6V1C1, RPL38, PDIA6, ILF3, ATP1A1, RPN1, NPM1, PCBP1, RAP1A, PCDH1, PPIA, SCAMP5, PPP3CB, TMED10, RAN, NNT, CAP1, SLC17A7, RAB1A, VAPA, VSNL1, PPP3R1, HNRNPH1, NDUFS2, HAPLN1, NDUFA5, IVD, PSMA1, PPP2R1A, EIF4A2, NCALD, PYGB, LUC7L3, HPCAL4, HSPA5, GSK3A, RGS6, RBMX, NECAP1, DLG4, EEF2, GOT1, EPB41L1, ALDOA, ADGRL1, PEA15, RAB2A, SRGAP3, UBE2N, TRIM2, TPM3, QDPR, SLC4A10, MAP6, ACTR3B, GPM6B, VDAC3, GDA, PRKAR1A, CPNE6, HSPA4, PGAM1, PYGM, LDHB, IMPA1, ALDH1B1, PPP1R1B, NPTN, TUBB6, CAND1, RACK1, ACAT1, GOT2, GNAI2, TXN, PRPSAP1, ADD3, HNRNPU, BPNT1, AP2A2, WASF3, SLC12A6, RPL3, GLUD1, UBA52, UCHL1, IDH3G, DYNLL1, EIF3CL, SCP2, NEFH, ACP1, ALDOC, NIPSNAP1, HSPA4L, GNA11, HSPH1, HNRNPD, ME3, KCNA3, HNRNPAB, CSNK2B, RPL12, DNM1, RALA, GNB1, PSIP1, ATP6V1G2, CPLX2, CORO1C, RPL23A, EHD3, SLC25A18, TIMM13, ATP5PO, PLP1, CDC42, AP2M1, HSPA6, SV2A, RHOT1, NTM, MTMR2, GNAS, RPL23, ENSA, PFN2, ADAP1, PCCB, HPRT1, NAP1L1, QKI, SFXN3, ATP1B2, BLMH, MDH2, SCAMP1, CKMT1B, EEF1A2, SNRPD1, SPTBN1, MIF, CSNK2A1, GNAO1, MAT2A, AIMP1, PTPRZ1, UBE2I, OTUB1, RAB10, SLC25A3, UBE2D2, SLC25A5, MYL6, RPS12, RPL8, LAP3, MAPT, AP3B2, PPP1R7, VDAC2, SDHA, PPM1E, PRKCE, ACTR3, CCT2, HYOU1, SPTBN2, RPS13, ENO2, L1CAM, VAT1L, PSMA6, RPL13, UBQLN4, SRCIN1, RAC1, HK1, FAHD2A, ARPC1A, PHGDH, COXFA4, PAFAH1B1, GLUL, CMPK1, HSPA8, YWHAB, ATP1A2, GSTM1, UBA1, PURA, HNRNPK, UQCRFS1, PSPC1, PI4KA, RPL4, UBE2M, LETM1, GABARAPL1, ANXA6, FUS, TUBB3, EIF5, PTMS, MAPK1, RAB18, GPI, OGDH, CPE, HNRNPL, CYCS, ARPC2, RPS14, ATP6V1G1, RPL13A, HSPD1, MAPRE2, PRKACA, OSBPL1A, CCT4, SNCB, HSP90AA1, CAMK2A, CA2, SLC8A1, ARL8A, RPL30, RPL7, TAGLN3, PDCD6IP, PEX5L, ATP1A3, CDK5, AIFM1, ERP29, PDCD5, GDAP1, FES, RHOA, PPFIA3, ARF1, HNRNPA3, DIRAS2, ATP6V1D, PRKCB, CAMK2D, AP1B1, ACTA1, WDR1, MTX2, COTL1, RPL17-C18orf32, GMFB, NCAM1, SBF1, HBG1, OMG, KCTD8, RUFY3, TUBA4A, COX7C, TMSB4X, NDUFS4, LONP1, SYNJ1, PRPF19, CARHSP1, ATP2B1, SYN1, CD47, ALCAM, RASAL1, RPL5, RPS19, NRBP1, TPP2, ATP2A2, DCTN1, PABPC1, WDR37, STX1A, PRDX4, RPLP0, RAB11B, OGDHL, ATP5ME, PTBP2, PDHX, HADHB, SYP, AHCYL1, MDH1, OLA1, TOM1L2, ABI2, ALDH4A1, PHB1, CNP, TUBB2A, OGT, MAP1B, NDUFB8, AUH, LDHA, TPM1, GFAP, NRAS, MSN, ATP5PD, DMXL2, DBN1, MCM3AP, RPS11, ETFB, RAP2B, MOG, MBP, CYRIA, FABP3, PTPRS, ST13, ANK3, BDH1, PSD3, AHCY, ATP6V0A1, RPSA, NPEPPS, H2BC3, GDI1, MAP2K1, SUCLA2, STMN1, OLFM1, DYNLRB1, HAGH, NRCAM, SPTAN1, PRKAR2A, EEF1G, SLC25A11, RPH3A, RAP1GDS1, YWHAZ, ADGRL2, LGALSL, MAP1A, KIF5C, CALB2, RPS2, ETFA, CRYM, PAK2, ATP1B1, CCT3, CLTA, HSP90AB1, ANXA5, PDHB, AK1, H2AC25, GNAQ, WASF1, CDC50A, ACTN1, SLC25A4, RPS3, NDUFA12, MDP1, TMSB10, HMGB1, CNTN1, CISD1, AMPH, EPB41L3, PPP2CA, TXNDC5, ROGDI, PARK7, GPD1L, PURB, GABRB2, FBXL16, NDUFS1, CLTC, H2AC18, H1-0, FBXO2, RPL10A, NSF, PCSK1N, DCLK1, NME2, KANSL3, CAP2, HDHD2, ILF2, LASP1, HSPE1, PTK2B, SNRPD3, DYNC1H1, SH3BGRL3, YARS1, NCAN, MPP2, TFG, NDUFV1, GLOD4, YWHAE, SDHB, SRM, PRDX5, SRSF1, PGRMC1, FASN, ASAP1, HOMER1, VDAC1, ADAM23, RTN1, NCDN, GET3, RPS8, AP2S1, PPA2, EIF5A, ACTR2, ARPC4, PGK1, RAB6B, CAMK2B, SLC44A1, PEDS1-UBE2V1, MARCKS, CLTB, CTTN, PFN1, G3BP2, ARFGAP1, OPCML, RPS15, MAP2, TIMM8A, KIF2A, AHSA1, EIF4E, AAK1, NEDD8-MDP1, CTNNB1, CRK, CACNA2D1, DPYSL3, FXYD7, TPI1, CALR, RPL27A, NGEF, DSTN, ARL1, PDCD6, YWHAQ, SCRN1, ACO2, SEC22B, TOLLIP, ALB, CPNE5, RPS4X, AP1G1, GIT1, IDH3B, EWSR1, PAK3, RAB7A, ENO1, DPYSL4, ATP5F1D, GDI2, PPP3CA
Column: Table_1.XLSX-Set1_Proteinlist-Unnamed_1

Genes (781): ADD2, KPNB1, DNAJA2, PRKCB, LANCL1, FH, ATP6V0A1, PSMC4, IQSEC1, GRIA3, MAP2, BAIAP2, ACTG1, USP5, PRKCG, CLTA, ATP1A1, EPB41L3, TPP2, ARPC1A, AP1B1, ENO2, NDUFS7, UQCRC1, ALDH1L1, SH3GL2, RPL10A, MAPRE2, PPP3R1, CAPZB, SOD2, DLAT, ENSA, SET, PIP4K2B, LANCL2, YWHAQ, GNG2, CAND1, UQCRFS1, PLEC, MAP1A, PPP1R1B, RPL21, ALDOA, PPP2CA, UBAP2L, MDH1, NDRG2, DNAJA1, PPM1F, IMMT, CD47, PPID, CNP, AK1, NGEF, PLS3, STX1A, RPL15, HK1, NT5C, MDH2, PITPNA, ATP2B2, ZNF786, PPP3CB, ATP5F1C, OSBP, ADH1B, ACAT1, ST13, RPL13, CYC1, SNAP25, OGDH, COX5A, SLC12A5, SNCB, RPLP0, RAC1, RPS4X, HAPLN1, TIMM9, HSPE1, SLC4A4, RAB7A, ACLY, CRIP2, CLXN, COXFA4, SH3GL1, ARPC4, EEF1A2, HPCAL4, PPP2R2B, PEBP1, RAB2A, RPH3A, ACTR3B, RPL17-C18orf32, CAP1, NRCAM, RPSA, UQCRB, ACSL6, SNRPD3, GLUL, CAMK2A, ALDH2, DNM2, GDAP1, YWHAB, CYFIP1, CNRIP1, DYNLRB1, PSMC2, ATP6V1G2, NDUFS4, H4C13, PACS1, RPLP2, GLOD4, ANXA6, UGP2, PGM1, TAGLN3, SNTA1, TPPP, TPPP3, PHB2, BCAN, PRPSAP2, ANK2, ABI2, SAMM50, PSMA2, NAP1L1, CFL2, OPCML, CISD1, TKT, MATR3, TPM1, GNAO1, ATP1B2, HNRNPK, RPL23A, TOM1L2, MBP, GRB2, PTK2B, RPS20, SCAMP1, PABPC1, PPP2R1A, ABCA1, NEFL, CADM4, MIF, GNAS, NDUFS1, RAB5C, MCM3AP, PURA, RPS12, VAT1L, NME2, FKBP2, PCBP1, ETFB, OLFM1, HSPA12A, CNDP2, AP2B1, GPI, CDC42, BRK1, TCP1, ACOT7, PTPRZ1, VDAC2, NCALD, VSNL1, PPA1, TUFM, RPL7A, CCT3, SYNGAP1, GAPDH, RPS2, OXCT2, RPS18, STMN1, RTN1, RPL7, PFKL, GPD1L, HSPA8, ALCAM, TUBB3, SYT1, PPP1CC, GABARAPL1, PPFIA3, CPNE6, PRKAR2B, IDH1, SCP2, CKB, PRKAR1B, MYL12A, NTM, HBA1, DSTN, RPL12, SRSF1, RAB1A, RPL38, NDUFS3, PRKAR1A, ATP5PO, GNB2, G3BP2, CORO1A, STIP1, TOMM22, SLC25A18, PDCD5, ACTR1A, ATP5F1D, DDB1, DYNC1H1, TUBB6, RAB6B, RPS15, SH3GLB1, PHGDH, GOT1, AAK1, CARHSP1, PCSK1N, TMSB4X, SEC22B, TALDO1, UBA52, PSMC5, TTC7B, BSN, WDR1, CANX, CCT4, MAPRE1, PSMC3, RALA, ABHD12, RAN, BIN1, GDI1, NDUFS2, TPM3, HEBP1, EIF4B, ERC2, HNRNPM, IDH3A, AHCYL1, UBE2N, UBE2L3, ATP6V1B2, L1CAM, PACSIN1, ENO1, BLMH, SYNJ1, ATP6V1C1, HOMER1, LDHB, PLP1, HSPA4, GRIA4, PPME1, LIN7A, TRIO, EIF2S1, YWHAE, DLD, NDUFV2, GNAI2, DBN1, P4HB, MAPK1, HEG1, KIF2A, HSPA9, HSPA5, CASKIN1, PCBP2, RPS19, EIF5, ROGDI, VAMP2, AIP, CYRIA, RPS3A, CADPS, CSRP1, CRYM, GDI2, RAB11B, TUBB2A, CORO1C, SMAP1, RPS7, TNR, DNAJC6, PGM2L1, LGALSL, LSAMP, CPE, ATP6V1H, CCT8, IDH2, CPLX2, HSP90AA1, OGT, PRDX5, CENPF, LAP3, HSP90B1, RAB1B, RPS16, CTTN, LGI1, ARPC2, NFASC, AKR1B1, ARF1, TCEAL5, NDUFS8, PFN1, NEDD8-MDP1, RAB3B, PURB, HSP90AB1, ITPKB, H1-3, SLC25A4, LMNA, CA2, LASP1, UCHL1, PDHA1, PDXP, MAP1B, DLG4, SPTAN1, RAB10, RPS3, CSNK2A1, AHSA1, SPTBN1, OXR1, SYNGR1, ACTA1, ATP5PD, NDUFA5, ATP5ME, COX6A1, RAP2A, ACTN4, PCDH1, DCTN1, DIRAS2, GABRA1, RHOG, RPL5, RAB5B, CALB1, ACTR3, GOT2, RAB31, SV2A, KIF1A, SDHA, PAK1, TANC2, SCRN1, GLO1, RPL13A, TMX4, PARK7, PALM2AKAP2, RAB6A, HPRT1, RAB14, SSR1, C2CD2L, CTNNB1, PFDN2, CELF2, IDH3G, SUCLG2, PKIA, SRSF7, GNA11, CTNNA2, RPS8, TOLLIP, GPM6B, AKR1A1, PREP, NDUFA12, CDH13, GFAP, PLCB1, CAPZA2, RPL4, FIGNL1, PSMB4, KIF5C, GSTM1, ATP6V1E1, CNTN1, CYCS, GMFB, NRAS, HNRNPA1, SPTBN2, OSBPL8, CACNA2D1, ACAT2, PRKCE, ROCK2, ALDH1A1, AP2M1, UBQLN4, ME3, ACADL, GPD2, PSMA3, ADAP1, CCT2, EIF4A1, ARFGAP1, CSNK2B, UBE2I, DYNLL1, CCT7, ATP6V0D1, SLC25A3, PRPS2, SLC8A2, SLC25A11, FSCN1, KIAA0513, FASN, FBXO2, EIF3B, ACTR2, AUH, OTUB1, SIRT2, ARHGDIA, INA, RAP1B, CTBP1, EEF1A1, PDHB, CADM2, TUBB4A, RPL14, HDHD2, AP1M1, RAPGEF2, IMPA1, DNM1, NSF, TOMM70, EIF4E, NOVA2, ACTN1, DDX3X, PRDX6, RAB18, RPL11, HSPD1, HNRNPH1, NDUFV1, PCMT1, CAMK2D, PRKAR2A, RAB3A, CLASP2, UBE2D2, RPL3, ANXA5, MARCKS, NUTF2, ERP29, PGK1, AP2A1, ARF5, ITM2C, TUBB4B, IDH3B, SERBP1, CYTH2, DCLK1, GAD2, MYL6, RPS13, VAPA, CADM3, ACO2, PFN2, PFKP, DLG2, PPP1R7, NAPG, YWHAZ, HSPA4L, RPS24, FKBP1A, SLC17A7, KCTD12, NECAP1, WASF1, HNRNPU, NAP1L4, HNRNPD, FMN1, NPTN, SKP1, CAMK2B, DPYSL3, HEPACAM, NCAM2, SNCA, PYGB, AP2A2, DYNLL2, HBG1, CAP2, ATP1A3, CPLX1, GABRB2, H2AC18, PDCD6IP, CORO2B, GNAQ, ATP8A1, GNAI1, SDHB, MAP1LC3A, DCTN2, ATP6V1D, CACNB4, CACNA2D3, FABP3, LETM1, EPB41L1, MICU1, ATL1, DLST, MAOA, YWHAH, BASP1, HSPH1, PSMD11, EEF1G, NEFH, PVALB, CALB2, SNAP91, DMTN, NPTX1, PSMA8, OLA1, RPL23, MYH10, SLC25A5, HNRNPA2B1, HNRNPC, CALM2, MOG, GMPR, PSPC1, NEFM, ARPC3, RTCB, SH3GLB2, VPS35, SCAMP5, WDR7, MAPRE3, PPP1R9B, NDUFS6, CALR, SYN2, H2AZ1, SRCIN1, SFPQ, HYOU1, SFXN3, LRRC57, NSFL1C, ATP1A2, SYN1, PYGM, LDHA, PAFAH1B2, TTYH3, STXBP1, MAP2K1, CDK5, SLC8A1, CTNND2, GIT1, RGS7, PSMA5, RAP1GDS1, PDIA6, CFL1, PFKM, PRPF19, PGRMC1, NCDN, PDK3, CHCHD3, THEM4, TMED10, PRKACA, STX1B, PPIA, SLC25A12, CYRIB, DPYSL4, PKM, SUCLG1, ETFA, PSMB6, H1-0, EFHD2, RPS17, ATAD3A, HNRNPL, CBX3, GART, ABAT, PCP4, PIP5K1C, ADD1, CAMKV, TUBA1A, ATP2A2, AMPH, RELCH, PPA2, AHCY, NDUFA7, HSPA2, DPYSL2, MDP1, NDUFA6, GSK3A, EIF5A, PSD3, YARS1, COX7C, PGAM1, SH3BGRL3, FKBP8, RACK1, H3C13, RHOA, TPI1, STUM, NAPB, DDAH1, VDAC3, SGIP1, ARRB1, ARL3, SYNPO, ATP5F1A, RPL8, SLC4A10, PHYHIP, PPP3CA, TUBA4A, GDA, MARCKSL1, CMPK1, CKMT1B, VIM, RPS26, RPS10-NUDT3, PHB1, FUS, VCL, SLC12A6, ARPC5L, HNRNPAB, GLUD1, CLTB, MAG, PRPSAP1, CS, EEF2, DYNC1LI1, ALDOC, FBXL16, ADGRF3, MYEF2, NCKAP1, TUBB2B, RPS25, UBA1, EEF1B2, SLC1A2, OPA1, TUBB, OXCT1, CCT6A, BPNT1, OGDHL, ADAM23, ATP6V1A, YWHAG, CLTC, PEX5L, S100B, RPS6, VDAC1, NCAM1, TIMM8A, VCP, DMXL2, KIF21A, EHD3, ABI1, MAPT, QDPR, MSN, SUCLA2, MYO5A, DNM1L, GLTP, ATP5F1B, SYP, PDIA3, NPM1, GNG13, H2BC5, TRIM2, EPB41L2, HNRNPA3, NPEPPS, RANBP1, ATP2B1, VAPB, PNPO, KCNAB2, TMSB10, CCT5, ICAM5, PPP5C, UQCRC2, CRMP1, PSMA1, ATP1B1, OMG, PEA15, PTMS, PSMD12, PPIB, EIF4H, MAP6, GLS, AP3B2
Column: Table_1.XLSX-Set2_Proteinlist-Gene_symbol

Genes (638): EEF2, CASKIN1, CDC42, VAT1L, THEM4, ARF1, TUBB4A, FSCN1, ROGDI, PRKCB, KPNB1, LGI1, COX6A1, RAB14, RPS8, ATP5PO, CLTC, GPD2, ENSA, PLEC, DLG4, NDUFA12, TUFM, GAPDH, PFKM, RPS19, ATP2A2, RPS3, PRPF19, CBX3, PEX5L, AHCY, CCT5, RAB11B, CISD1, EIF4B, PRKCG, CRMP1, CYFIP1, SLC1A2, PPP3CA, MAPT, ETFB, LDHB, HBA1, ATP5ME, RPL5, CPLX2, RPS16, ENO1, CMPK1, CNP, RPL38, PRKCE, ANK2, HSPA8, HEPACAM, MOG, SLC8A1, ALDH2, SLC25A12, KIF5C, SH3GL2, PPP2R1A, CYRIA, SET, G3BP2, ABI1, RPL13, AP3B2, SLC25A18, HNRNPM, LGALSL, NEDD8-MDP1, PDCD5, OPA1, GNAI2, HNRNPA2B1, PSD3, RPL4, MAG, AP2A2, NCAM1, WDR1, SCP2, FKBP2, YWHAB, HDHD2, YWHAE, GABARAPL1, SDHA, PURA, OPCML, CAMK2B, CCT8, TOLLIP, CLTA, ACAT2, PPP3R1, H4C13, AK1, CKMT1B, RPL13A, AKR1B1, MBP, CANX, LDHA, RHOA, FBXL16, RPS15, SLC25A5, NPTX1, STMN1, ACTR3, ATP5F1B, RPLP0, SIRT2, ACO2, SPTBN1, ACSL6, ACTR2, DLAT, HAPLN1, IMPA1, IDH3G, PLS3, ARPC2, ABI2, EEF1A2, VDAC1, ATP6V1C1, HYOU1, NAPG, SNCA, CACNA2D1, ETFA, COXFA4, PCBP2, AAK1, CLTB, RALA, UBQLN4, YWHAG, GNA11, PPIA, SDHB, GRIA3, DPYSL4, ARFGAP1, HNRNPK, GIT1, GLS, ICAM5, NRAS, BSN, FBXO2, SLC12A6, CAP2, PFKL, ATP2B2, SUCLG1, DIRAS2, VSNL1, ATP6V0A1, TMSB10, PGM1, CPLX1, ATP6V1D, MAP2, PIP4K2B, GABRB2, CKB, SYNJ1, PHB2, ATP2B1, PRKAR1A, DNAJA1, CADM3, PKM, GDAP1, EPB41L3, SRSF7, CNTN1, ARF5, PRKAR2B, CYCS, CADPS, SLC17A7, ABAT, ENO2, SNAP25, SYN1, SLC25A3, ACOT7, COX7C, INA, ARPC4, HSPH1, HSPA4L, CDH13, NSFL1C, ACTG1, AP2A1, BCAN, SRCIN1, NDUFA6, GOT2, NDUFS8, SLC25A4, PTK2B, OXR1, CALM2, NME2, PHB1, ATP1B2, OMG, PACSIN1, CSRP1, STX1B, VIM, RAN, BIN1, PLCB1, PSMA5, UBE2D2, HNRNPH1, SCAMP5, RPL7A, NTM, GNG13, MAPK1, TMED10, EIF5, CRYM, MAPRE2, PCSK1N, HPRT1, OLFM1, AKR1A1, EFHD2, ATP6V0D1, RTCB, AP2M1, SH3BGRL3, ATP6V1H, DYNC1LI1, TNR, PPP5C, RTN1, CARHSP1, CSNK2A1, SYT1, DNAJA2, RAB7A, SPTBN2, TUBA1A, SRSF1, TUBB, MYL6, CAP1, IMMT, ATP5PD, RPL11, SPTAN1, OGDHL, TPM1, EPB41L1, MAP2K1, CAPZA2, PCDH1, SOD2, BLMH, GABRA1, RHOG, CS, HPCAL4, PHGDH, RPLP2, ACTR3B, EIF5A, SGIP1, PSPC1, STUM, TPI1, DBN1, PYGM, CLASP2, GFAP, PFN1, PSMA8, HSP90AB1, CTNNB1, TPM3, EHD3, STIP1, EIF4E, ARHGDIA, UCHL1, RAB2A, PRPSAP1, ARL3, AMPH, KIF2A, SFPQ, GLOD4, DCTN2, USP5, ATP1A1, PTPRZ1, SLC12A5, PDCD6IP, SCAMP1, ARPC1A, GPD1L, EEF1G, CPNE6, OLA1, H1-0, CAMK2D, HNRNPD, ACAT1, FASN, ADAP1, BPNT1, FKBP8, SYNGR1, ACTA1, FUS, HSPE1, CADM4, DNM1L, NUTF2, CCT3, ATP5F1A, VAPA, VAMP2, PPFIA3, RPS12, ST13, SLC4A10, RPS6, PPP2CA, NECAP1, LSAMP, SUCLG2, CYRIB, AHCYL1, RPSA, RPS2, OXCT2, PRDX5, NDUFS2, PHYHIP, SEC22B, TUBB3, SFXN3, DPYSL3, TUBB6, GNAI1, GLUD1, IDH3A, LIN7A, TKT, PGM2L1, RAB6B, TIMM8A, MCM3AP, HSPA4, ADAM23, ATL1, LETM1, CHCHD3, SNCB, PGK1, CCT4, PPP3CB, NSF, PDIA3, CDK5, MIF, UQCRC1, ATP1A2, LANCL2, RAB18, NDUFA7, HNRNPC, NDUFA5, WASF1, PPA1, GNAO1, NDRG2, ATP5F1C, SH3GLB2, PSMA3, ACTN1, ATP6V1E1, CFL1, TPPP3, IDH2, CPE, PSMC3, MAP6, ATP5F1D, ME3, RPL21, TUBA4A, PDIA6, HNRNPAB, ITM2C, MAP1A, NDUFV1, TUBB4B, ATP6V1G2, CALR, GSTM1, PURB, MYO5A, CTTN, FH, RACK1, DLST, TPP2, YARS1, PABPC1, TRIM2, RAC1, GLUL, MAPRE3, UGP2, DDAH1, SUCLA2, HBG1, ADD2, PSMA2, NDUFS3, PCBP1, PACS1, RPL12, HSPA9, HNRNPL, VDAC2, GDI1, HEBP1, UQCRFS1, VDAC3, WDR7, OTUB1, PRDX6, TAGLN3, GSK3A, SKP1, GDI2, DCLK1, PFKP, HSPA5, TUBB2B, CORO1C, DPYSL2, CALB1, GNAQ, HNRNPA3, TCP1, YWHAZ, MAP1B, AHSA1, CNRIP1, RPS4X, GDA, ERP29, ATP1A3, NDUFS1, UBA52, DNM1, AUH, LASP1, OGDH, NCALD, PCP4, ANXA5, GOT1, RAB1A, L1CAM, H2BC5, GPM6B, TMSB4X, NCDN, PPP1R7, FKBP1A, ANXA6, PPID, CSNK2B, CALB2, ALDOC, RPH3A, TALDO1, SLC8A2, GLO1, RAB10, UBE2N, PRKAR2A, PPP1R1B, MSN, RPS3A, PDHB, UBE2I, PSMC2, DCTN1, AP1B1, MDH2, IQSEC1, NRCAM, DYNLL1, VAPB, PRKACA, NPTN, RPS26, PPIB, MYL12A, QDPR, RPL14, EEF1A1, SV2A, ARPC3, TPPP, SNRPD3, ALDH1A1, CAND1, SLC25A11, TOM1L2, NPM1, NFASC, FABP3, BAIAP2, YWHAQ, SCRN1, MDP1, RAP1GDS1, H2AC18, RPL23A, IDH3B, PEA15, PTMS, RPL10A, CORO1A, HSPD1, PLP1, RPL15, NAPB, DLD, NEFM, RPL17-C18orf32, RAB3A, RPL3, NGEF, P4HB, EIF4H, IDH1, COX5A, ATP1B1, PAFAH1B2, DSTN, NPEPPS, PSMA1, ACTR1A, LAP3, HSPA12A, YWHAH, DMXL2, DYNLL2, CA2, VCP, PAK1, TMX4, PPA2, TUBB2A, LMNA, OSBP, CELF2, ADD1, ALCAM, STX1A, DYNC1H1, ACTN4, PARK7, H1-3, ALDOA, MYH10, UQCRB, CCT7, GPI, PEBP1, SYP, ACLY, NDUFS4, CAMK2A, CCT2, PSMC5, GMPR, PYGB, PDHA1, RPL8, HNRNPU, RPS13, PGAM1, HK1, RPS7, CD47, CAPZB, CADM2, HSP90AA1, RPL23, ATP6V1A, VPS35, UQCRC2, DYNLRB1, RPL7, ROCK2, SNAP91, STXBP1, UBA1, AP2B1, HOMER1, NAP1L1, MDH1, MARCKS, GMFB, PFN2, SLC4A4, NEFH, GNAS, ATP6V1B2, HSP90B1, PGRMC1, SYN2, OGT, PCMT1, NEFL, DNAJC6
Column: Table_2.XLSX-127_Sorting-Table_S2_Comparative_analysis_of_overlapped_660_genes_over_three_different_time_points; Table_2.XLSX-128_Sorting-Gene_Symbol; Table_2.XLSX-129_Sorting-Gene_Symbol

Paper: PMC11552175
